Gene lists read by software from the paper's tables and supplementary files (Rummagene). Names were converted to human gene symbols, whatever the organism studied; row order is not kept.

Genes (375): AARS2, ABAT, ABCB6, ABCB7, ACAD9, ACADM, ACADS, ACADSB, ACADVL, ACAT1, ACO2, AFG2A, AFG3L2, AGK, AIFM1, ALAS2, ALDH18A1, ANO10, APTX, ATAD3A, ATP5F1A, ATP5F1D, ATP5F1E, ATP5MK, ATPAF2, BCS1L, BOLA3, BTD, C19orf12, C1QBP, CA5A, CARS2, CCS, CEP89, CHCHD10, CHCHD2, CHKB, CISD2, CLPB, CLPP, CLPX, COA3, COA5, COA6, COA7, COA8, COASY, COQ2, COQ4, COQ5, COQ6, COQ7, COQ8A, COQ8B, COQ9, COX10, COX14, COX15, COX20, COX4I1, COX4I2, COX5A, COX6A1, COX6A2, COX6B1, COX7B, COX8A, COXFA4, CPT1A, CPT2, CRAT, CTBP1, CYC1, CYCS, CYP24A1, D2HGDH, DARS2, DCC, DGUOK, DIABLO, DIAPH1, DLAT, DLD, DLST, DNA2, DNAJC19, DNM1L, EARS2, ECHS1, ECSIT, ELAC2, EMC1, ERAL1, ETFA, ETFB, ETFDH, ETHE1, EXOSC3, FA2H, FARS2, FASTKD2, FBXL4, FDX2, FDXR, FGF12, FH, FLAD1, FOXRED1, FXN, GARS1, GATB, GATC, GDAP1, GFER, GFM1, GFM2, GLRX5, GOT2, GTPBP3, GUF1, HAAO, HADH, HADHA, HADHB, HARS2, HCCS, HIBCH, HLCS, HMGCL, HMGCS2, HSD17B10, HSPA9, HSPD1, HSPE1, HTRA2, HTT, IARS2, IBA57, IDH2, IDH3A, IDH3B, ISCA1, ISCA2, ISCU, KARS1, KIF5A, KYNU, L2HGDH, LARS2, LIAS, LIPT1, LIPT2, LONP1, LRPPRC, LYRM4, LYRM7, MARS2, MCAT, MDH1, MDH2, MECR, MFF, MFN2, MGME1, MICOS13, MICU1, MICU2, MIEF2, MIPEP, MPC1, MPV17, MRM2, MRPL12, MRPL24, MRPL3, MRPL44, MRPS14, MRPS16, MRPS2, MRPS22, MRPS23, MRPS25, MRPS28, MRPS34, MRPS7, MSTO1, MTFMT, MTO1, MTPAP, MTRFR, NADK2, NARS2, NAXD, NAXE, NDUFA1, NDUFA10, NDUFA11, NDUFA12, NDUFA13, NDUFA2, NDUFA6, NDUFA8, NDUFA9, NDUFAF1, NDUFAF2, NDUFAF3, NDUFAF4, NDUFAF5, NDUFAF6, NDUFAF7, NDUFAF8, NDUFB10, NDUFB11, NDUFB3, NDUFB8, NDUFB9, NDUFS1, NDUFS2, NDUFS3, NDUFS4, NDUFS6, NDUFS7, NDUFS8, NDUFV1, NDUFV2, NFS1, NFU1, NME3, NMNAT1, NNT, NSUN3, NUBPL, OGDH, OPA1, OPA3, OXA1L, OXCT1, PAM16, PANK2, PARS2, PC, PDE12, PDHA1, PDHB, PDHX, PDK3, PDP1, PDPR, PDSS1, PDSS2, PET100, PET117, PINK1, PISD, PITRM1, PLA2G6, PMPCA, PMPCB, PNPLA4, PNPLA8, PNPT1, POLG, POLG2, POLRMT, POP1, PPA2, PPCS, PPOX, PRKN, PTCD3, PTRH2, PUS1, PYCR1, QRSL1, RARS2, RMND1, RNASEH1, ROBO3, RRM2B, RTN4IP1, SACS, SAMHD1, SARS2, SCO1, SDHA, SDHAF1, SDHAF2, SDHB, SDHC, SDHD, SECISBP2, SEPSECS, SERAC1, SFXN4, SLC19A2, SLC19A3, SLC22A5, SLC25A1, SLC25A10, SLC25A11, SLC25A12, SLC25A13, SLC25A15, SLC25A19, SLC25A20, SLC25A21, SLC25A22, SLC25A24, SLC25A26, SLC25A3, SLC25A32, SLC25A38, SLC25A4, SLC25A42, SLC25A46, SLC33A1, SLC39A8, SLC52A1, SLC52A2, SLC52A3, SPART, SPG7, SQOR, SSBP1, STAT2, STXBP1, SUCLA2, SUCLG1, SURF1, TACO1, TAFAZZIN, TANGO2, TARS2, TFAM, THG1L, TIMM22, TIMM50, TIMM8A, TIMMDC1, TK2, TMEM126A, TMEM126B, TMEM65, TMEM70, TOMM70, TOP3A, TPK1, TRAK1, TRAP1, TRIT1, TRMT10C, TRMT5, TRMU, TRNT1, TSFM, TTC19, TUFM, TWNK, TXN2, TXNIP, TYMP, UQCC2, UQCC3, UQCRB, UQCRC2, UQCRFS1, UQCRQ, VARS2, VPS13C, WARS2, WFS1, XPNPEP3, XRCC4, YARS2, YME1L1
Column: Table_2.XLSX-AllMitochondrialDiseaseGenes-Ensembl_ID
Caption: metabolism of toxic compounds (10/413 genes), and (7) others/unknown function (26/413 genes) (Figure 4; **Supplementary Table 2**)  Current list of published mitochondrial disease genes  Click here for additional data file

Genes (387): AARS2, ABAT, ABCB6, ABCB7, ACAD9, ACADM, ACADS, ACADSB, ACADVL, ACAT1, ACO2, AFG2A, AFG3L2, AGK, AIFM1, ALAS2, ALDH18A1, ANO10, APTX, ATAD3A, ATP5F1A, ATP5F1D, ATP5F1E, ATP5MK, ATPAF2, BCS1L, BOLA3, BTD, C19orf12, C1QBP, CA5A, CARS2, CCS, CEP89, CHCHD10, CHCHD2, CHKB, CISD2, CLPB, CLPP, CLPX, COA3, COA5, COA6, COA7, COA8, COASY, COQ2, COQ4, COQ5, COQ6, COQ7, COQ8A, COQ8B, COQ9, COX10, COX14, COX15, COX20, COX4I1, COX4I2, COX5A, COX6A1, COX6A2, COX6B1, COX7B, COX8A, COXFA4, CPT1A, CPT2, CRAT, CTBP1, CYC1, CYCS, CYP24A1, D2HGDH, DARS2, DCC, DGUOK, DIABLO, DIAPH1, DLAT, DLD, DLST, DNA2, DNAJC19, DNM1L, EARS2, ECHS1, ECSIT, ELAC2, EMC1, ERAL1, ETFA, ETFB, ETFDH, ETHE1, EXOSC3, FA2H, FARS2, FASTKD2, FBXL4, FDX2, FDXR, FGF12, FH, FLAD1, FOXRED1, FXN, GATB, GATC, GDAP1, GFER, GFM1, GFM2, GLRX5, GOT2, GTPBP3, GUF1, HAAO, HADH, HADHA, HADHB, HARS2, HCCS, HIBCH, HLCS, HMGCL, HMGCS2, HSD17B10, HSPA9, HSPD1, HSPE1, HTRA2, HTT, IARS2, IBA57, IDH2, IDH3A, IDH3B, ISCA1, ISCA2, ISCU, KARS1, KIF5A, KYNU, L2HGDH, LARS2, LIAS, LIPT1, LIPT2, LONP1, LRPPRC, LYRM4, LYRM7, MARS2, MCAT, MDH1, MDH2, MECR, MFF, MFN2, MGME1, MICOS13, MICU1, MICU2, MIEF2, MIPEP, MPC1, MPV17, MRM2, MRPL12, MRPL24, MRPL3, MRPL44, MRPS14, MRPS16, MRPS2, MRPS22, MRPS23, MRPS25, MRPS28, MRPS34, MRPS7, MSTO1, MT-ATP6, MT-ATP8, MT-CO1, MT-CO2, MT-CO3, MT-CYB, MT-ND1, MT-ND2, MT-ND3, MT-ND4, MT-ND4L, MT-ND5, MT-ND6, MTFMT, MTO1, MTPAP, MTRFR, NADK2, NARS2, NAXD, NAXE, NDUFA1, NDUFA10, NDUFA11, NDUFA12, NDUFA13, NDUFA2, NDUFA6, NDUFA8, NDUFA9, NDUFAF1, NDUFAF2, NDUFAF3, NDUFAF4, NDUFAF5, NDUFAF6, NDUFAF7, NDUFAF8, NDUFB10, NDUFB11, NDUFB3, NDUFB8, NDUFB9, NDUFS1, NDUFS2, NDUFS3, NDUFS4, NDUFS6, NDUFS7, NDUFS8, NDUFV1, NDUFV2, NFS1, NFU1, NME3, NMNAT1, NNT, NSUN3, NUBPL, OGDH, OPA1, OPA3, OXA1L, OXCT1, PAM16, PANK2, PARS2, PC, PDE12, PDHA1, PDHB, PDHX, PDK3, PDP1, PDPR, PDSS1, PDSS2, PET100, PET117, PINK1, PISD, PITRM1, PLA2G6, PMPCA, PMPCB, PNPLA4, PNPLA8, PNPT1, POLG, POLG2, POLRMT, POP1, PPA2, PPCS, PPOX, PRKN, PTCD3, PTRH2, PUS1, PYCR1, QRSL1, RARS2, RMND1, RNASEH1, ROBO3, RRM2B, RTN4IP1, SACS, SAMHD1, SARS2, SCO1, SCO2, SDHA, SDHAF1, SDHAF2, SDHB, SDHC, SDHD, SECISBP2, SEPSECS, SERAC1, SFXN4, SLC19A2, SLC19A3, SLC22A5, SLC25A1, SLC25A10, SLC25A11, SLC25A12, SLC25A13, SLC25A15, SLC25A19, SLC25A20, SLC25A21, SLC25A22, SLC25A24, SLC25A26, SLC25A3, SLC25A32, SLC25A38, SLC25A4, SLC25A42, SLC25A46, SLC33A1, SLC39A8, SLC52A1, SLC52A2, SLC52A3, SPART, SPG7, SQOR, SSBP1, STAT2, STXBP1, SUCLA2, SUCLG1, SURF1, TACO1, TANGO2, TARS2, TFAM, THG1L, TIMM22, TIMM50, TIMM8A, TIMMDC1, TK2, TMEM126A, TMEM126B, TMEM65, TMEM70, TOMM70, TOP3A, TPK1, TRAK1, TRAP1, TRIT1, TRMT10C, TRMT5, TRMU, TRNT1, TSFM, TTC19, TUFM, TWNK, TXN2, TXNIP, TYMP, UQCC2, UQCC3, UQCRB, UQCRC2, UQCRFS1, UQCRQ, VARS2, VPS13C, WARS2, WFS1, XPNPEP3, XRCC4, YARS2, YME1L1
Column: Table_2.XLSX-AllMitochondrialDiseaseGenes-Gene_name

Genes (40): ATP5F1E, CCS, CEP89, COQ5, COX4I1, COX5A, COXFA4, ECSIT, GFER, HSPE1, IDH2, IDH3A, IDH3B, MCAT, MDH1, MICU2, MIEF2, MRPL24, MRPS25, NDUFA8, NDUFAF7, NDUFB10, NFS1, NME3, NSUN3, OXA1L, PDHB, PDPR, PET117, PITRM1, PNPLA4, PTCD3, SLC25A10, SLC25A3, SQOR, SSBP1, TMEM65, TOMM70, TRAP1, TXNIP
Column: Table_1.XLSX-Not_OMIM_Genes-Ensembl_ID; Table_1.XLSX-Not_OMIM_Genes-Gene_name
Caption: the literature for 40 of 43 mitochondrial disease genes not yet annotated in OMIM (**Supplementary Table 1**)  Evidence for pathogenicity for 45 published mitochondrial disease genes not listed in OMIM  Click here for additional data file

Paper: PMC7726223
